Gene lists read by software from the paper's tables and supplementary files (Rummagene). Names were converted to human gene symbols, whatever the organism studied; row order is not kept.

Genes (22): ARG1, CD163, CD274, CMTM4, CTLA4, CXCL12, CXCL2, GADD45B, GAPDH, ICAM1, IL10, IL4, LAT, MALT1, MRC1, PRKCB, TAB2, TGFB1, UBE2I, VEGFA, XIAP, ZAP70
Column: ADVS-12-e04436-s001.docx-7-Gene_name

Paper: PMC12376563
